Paper: PMC7642390
Source: Rummagene, which extracts columns of genes from supplementary tables. Genes are given as human symbols even where the study used another organism, and not in the table's order.

Column: 41598_2020_75999_MOESM2_ESM.xlsx-Enrichment_Analysis_EA-Enrichment_Analysis_Overlapping_Gene_Lists; 41598_2020_75999_MOESM2_ESM.xlsx-Enrichment_Analysis_EA-Unnamed_1
Caption: 712 were downregulated with an adjusted p value < 0.05 (FDR corrected) (Supplementary Table **S1**)  Supplementary Tables
Genes (28): NEO1 PIK3R1 LRRN2 SMPD3 POLR2A MEGF6 RTL5 GABRB2 FEM1B PHACTR1 VCAM1 CYP26B1 RAB9B CNTN6 BCAN SEZ6L CP NPTXR SLC6A17 TLE3 SPART TNS3 RGCC TMEM98 ADCY1 TTC9 LYNX1 ADGRB1

Column: 41598_2020_75999_MOESM2_ESM.xlsx-Enrichment_Analysis_EA-Unnamed_2; 41598_2020_75999_MOESM2_ESM.xlsx-Enrichment_Analysis_EA-Unnamed_3
Caption: 712 were downregulated with an adjusted p value < 0.05 (FDR corrected) (Supplementary Table **S1**)  Supplementary Tables
Genes (30): POFUT4 NIM1K PDE3A SUCLG2 JAG1 SPP1 KLHDC8A SLCO4A1 ARHGEF6 AQP4 GUCY1B1 STAC2 NFS1 CACNA2D3 PAPPA2 CRYZ ADK ATRNL1 ATXN1 AMOT EPHB1 DNAJC1 CDON MAP1B FLT1 QDPR DPYSL3 CNTN1 NTSR1 NXPH4

Column: 41598_2020_75999_MOESM2_ESM.xlsx-Enrichment_Analysis_EA-Unnamed_5
Caption: 712 were downregulated with an adjusted p value < 0.05 (FDR corrected) (Supplementary Table **S1**)  Supplementary Tables
Genes (73): RGCC GABRB2 MSR1 TWIST1 TMEM98 COL1A2 CRISPLD2 C3 CYP26B1 FRZB USP18 MAGEB6 KAT6A CCNL2 CD33 SKAP2 CP HOXC9 SLC35D1 MAP7D1 RBM3 ARMH4 CXCL12 SRSF5 LY6E LYNX1 CCDC57 ADCY5 ADCY1 RASGRF1 MAML3 IGFBP7 PTGS2 LIX1 PDE5A ANK1 FBN1 FSTL1 HOXA7 GATA6 CNTN6 IDO1 ZCCHC18 GPRASP2 TTN GRM2 TRO EMILIN3 ELMO2 TBX3 PXDN EMID1 KCNK10 FNDC5 RASGEF1B LHFPL6 HOXA3 NREP ZBTB18 SCGN IFT70B LCN2 POSTN IGDCC4 OLFML3 RASA3 BACH2 SHFL SBK1 TMEM204 NCAN SMAD7 LRRC55

Column: 41598_2020_75999_MOESM2_ESM.xlsx-Enrichment_Analysis_EA-Unnamed_6
Caption: 712 were downregulated with an adjusted p value < 0.05 (FDR corrected) (Supplementary Table **S1**)  Supplementary Tables
Genes (72): SHFL KAT6A TMEM98 EMID1 OLFML3 CNTN6 HOXA7 POSTN GPRASP2 RBM3 CCNL2 ADCY1 C3 TBX3 SRSF5 RASGEF1B HOXA3 MSR1 LCN2 ADCY5 CP GABRB2 MAP7D1 CD33 CCDC57 ZCCHC18 ARMH4 ANK1 LY6E GATA6 MAGEB6 GRM2 LRRC55 FNDC5 COL1A2 LHFPL6 TRO BACH2 IGDCC4 PDE5A TTN ZBTB18 NCAN MAML3 SBK1 SMAD7 SKAP2 IGFBP7 CRISPLD2 IDO1 RGCC CYP26B1 LYNX1 PTGS2 NREP TWIST1 TMEM204 SLC35D1 SCGN PXDN EMILIN3 USP18 FSTL1 RASA3 FBN1 LIX1 RASGRF1 ELMO2 KCNK10 CXCL12 FRZB HOXC9

Column: 41598_2020_75999_MOESM2_ESM.xlsx-Enrichment_Analysis_EA-Unnamed_7; 41598_2020_75999_MOESM2_ESM.xlsx-Enrichment_Analysis_EA-Unnamed_8
Caption: 712 were downregulated with an adjusted p value < 0.05 (FDR corrected) (Supplementary Table **S1**)  Supplementary Tables
Genes (85): AHNAK2 DNAJC1 CNKSR3 SPP1 RBMS3 AQP4 SLCO4A1 DYNC2H1 PTN SLAMF9 PLCXD2 TBX18 CSDC2 SERPINE2 CDHR1 LGALS3 VIM ATP1A1 REEP6 S100A6 CORIN TIAM1 COMP EPS8 SLC2A12 SCD IGF2BP3 IPMK FLT1 PTGS1 HSDL2 SEMA5A TPBG TLE2 PACSIN3 MYCN SERINC2 P4HA1 RRAGD CH25H NTN1 PPL EBF3 RFLNB QDPR AK4 PLCB3 RGS9 SLC1A3 EPHB1 GRIA4 SEMA7A SPTB GOLGA7B DUSP5 LSM11 DCSTAMP LIN28B INPP5J GPR37L1 MPV17L TAGLN2 ITGA6 RYR3 SEMA3G ITPR1 STON2 GALNT6 CD109 PEG3 PROX1 GNG11 IDH1 SCN3A GABRG2 PAK1 PRPH HTR3A CDH7 SH2D5 MSRB2 ARHGAP18 ATP5F1E SLC45A3 SORCS1

Column: 41598_2020_75999_MOESM2_ESM.xlsx-Enrichment_Analysis_EA-Unnamed_10; 41598_2020_75999_MOESM2_ESM.xlsx-Enrichment_Analysis_EA-Unnamed_11
Caption: 712 were downregulated with an adjusted p value < 0.05 (FDR corrected) (Supplementary Table **S1**)  Supplementary Tables
Genes (11): SMAD7 RTL5 ERBB2 SCD5 SEZ6L ZNF703 TLR3 MID2 CUX2 ZNF469 IGFBP3

Column: 41598_2020_75999_MOESM2_ESM.xlsx-Enrichment_Analysis_EA-Unnamed_12
Caption: 712 were downregulated with an adjusted p value < 0.05 (FDR corrected) (Supplementary Table **S1**)  Supplementary Tables
Genes (6): CMBL PTPRM POFUT4 ENPP3 RGS9 SEPTIN10

Column: 41598_2020_75999_MOESM2_ESM.xlsx-Enrichment_Analysis_EA-Unnamed_13
Caption: 712 were downregulated with an adjusted p value < 0.05 (FDR corrected) (Supplementary Table **S1**)  Supplementary Tables
Genes (5): ENPP3 POFUT4 CMBL RGS9 PTPRM

Column: 41598_2020_75999_MOESM2_ESM.xlsx-Enrichment_Analysis_EA-Unnamed_17
Caption: 712 were downregulated with an adjusted p value < 0.05 (FDR corrected) (Supplementary Table **S1**)  Supplementary Tables
Genes (30): APOL1 FAM111A GFOD2 LRCH1 ENOX1 BIRC3 DMTN USP18 OLFML3 MYCBP2 SHFL IL4I1 RAB20 MEF2C MAP3K8 SIDT1 LY6E FOS PLK2 PLXDC1 ACTA2 NEXN ASCL1 SDC2 SYTL3 FN1 CD200 IDO1 SNAI2 HOXC9

Column: 41598_2020_75999_MOESM2_ESM.xlsx-Enrichment_Analysis_EA-Unnamed_18
Caption: 712 were downregulated with an adjusted p value < 0.05 (FDR corrected) (Supplementary Table **S1**)  Supplementary Tables
Genes (31): DMTN IDO1 MEF2C SYTL3 BIRC3 SDC2 USP18 FAM111A PLXDC1 ASCL1 LRCH1 RAB20 FOS LY6E PLK2 MAP3K8 HOXC9 DACH1 SNAI2 GFOD2 OLFML3 FN1 IL4I1 NEXN ENOX1 MYCBP2 CD200 ACTA2 SHFL APOL1 SIDT1

Column: 41598_2020_75999_MOESM2_ESM.xlsx-Enrichment_Analysis_EA-Unnamed_19; 41598_2020_75999_MOESM2_ESM.xlsx-Enrichment_Analysis_EA-Unnamed_20
Caption: 712 were downregulated with an adjusted p value < 0.05 (FDR corrected) (Supplementary Table **S1**)  Supplementary Tables
Genes (32): PUDP TNIK PMP22 AGMAT CFAP95 PORCN LINGO2 ITPR1 RPF2 BCAT1 LIPA PTN IGF2 SNX25 JAG1 HBE1 CLSTN2 ICA1 MOCOS GRAMD1B GMPR RIC1 GPR37L1 ADAMTS9 COMP SLC2A12 CHRM3 SSBP2 CPED1 ABCC8 SACK1A CASP7

Column: 41598_2020_75999_MOESM2_ESM.xlsx-Enrichment_Analysis_EA-Unnamed_24; 41598_2020_75999_MOESM2_ESM.xlsx-Enrichment_Analysis_EA-Unnamed_25
Caption: 712 were downregulated with an adjusted p value < 0.05 (FDR corrected) (Supplementary Table **S1**)  Supplementary Tables
Genes (16): MEGF6 OLFML3 IDO1 ZDHHC22 PDE7B RARB CHST8 TLR3 ASB2 PHACTR1 COL11A2 ADCY1 MGP ADCY5 CD82 FRZB

Column: 41598_2020_75999_MOESM2_ESM.xlsx-Enrichment_Analysis_EA-Unnamed_26; 41598_2020_75999_MOESM2_ESM.xlsx-Enrichment_Analysis_EA-Unnamed_27
Caption: 712 were downregulated with an adjusted p value < 0.05 (FDR corrected) (Supplementary Table **S1**)  Supplementary Tables
Genes (27): KCNH6 PEG10 S100A6 KIF17 OGDHL GDNF TNNT1 NGEF AQP1 PAPPA2 NAPEPLD EFHC2 ATRNL1 RGS9 TSHZ2 FHAD1 SPP1 EBF3 TCP11L1 TMEM158 IGSF21 DEPTOR RASD2 STAC2 PLCXD2 F11R PROX1

Column: 41598_2020_75999_MOESM2_ESM.xlsx-Enrichment_Analysis_EA-Unnamed_30; 41598_2020_75999_MOESM2_ESM.xlsx-Enrichment_Analysis_EA-Unnamed_31
Caption: 712 were downregulated with an adjusted p value < 0.05 (FDR corrected) (Supplementary Table **S1**)  Supplementary Tables
Genes (26): SEZ6L NEXN B3GAT1 GRM2 CHST8 CNTN6 RARB SYT17 SHD PDE7B CELF3 ZDHHC22 SIDT1 COL1A2 OLFML3 ADCY5 COL1A1 ARNT2 EPHB3 KANK4 WDR6 POSTN SYNJ2 ASB2 NPTXR MSRA

Column: 41598_2020_75999_MOESM2_ESM.xlsx-Enrichment_Analysis_EA-Unnamed_32; 41598_2020_75999_MOESM2_ESM.xlsx-Enrichment_Analysis_EA-Unnamed_33
Caption: 712 were downregulated with an adjusted p value < 0.05 (FDR corrected) (Supplementary Table **S1**)  Supplementary Tables
Genes (34): RGS9 FGGY THSD7A S100A6 SPP1 SYTL5 ABCB7 EFHC2 QDPR SV2C MOCOS SLC18A3 ECEL1 SLC10A4 SHROOM2 PTPRM PPP4R4 THBS2 SLC7A8 INPP5F NPR2 SLC29A1 FHAD1 RBMS3 GRIN2D PANK3 SLC12A8 RASAL1 RYR3 STAC2 PORCN AP1S2 CARTPT RASD2

Column: 41598_2020_75999_MOESM2_ESM.xlsx-Overlap_SysID_genes-ensembl_gene_id; 41598_2020_75999_MOESM2_ESM.xlsx-Overlap_SysID_genes-Gene_name
Caption: 712 were downregulated with an adjusted p value < 0.05 (FDR corrected) (Supplementary Table **S1**)  Supplementary Tables
Genes (92): SLC44A1 CLCN4 PCLO PC APC2 PIK3R1 GNAS FMN2 TNIK ZBTB18 SOX4 AP1S2 NEXMIF NTRK2 POLR2A CPAP MAOA FEM1B RNASEH2C GATA6 TBX2 CNTNAP2 IGF1R SLC6A17 TANC2 MYCN ERCC6 STX1B ARL13B GPC3 PPM1D ALG11 TWIST1 HOXA1 EXOSC8 ZNF711 SLC18A2 CDON SLC39A8 PORCN RCBTB1 VPS53 SETBP1 EBF3 DDC FBXL3 GRIA4 B3GLCT SIL1 PAK1 PUF60 SPART CHAMP1 RIC1 ITPR1 CUX2 FRAS1 MAP1B CTCF GRIA2 RPS6KA3 GRIN2D HCN1 HK1 PGK1 ATP1A3 GABRB2 UBTF MTO1 RBM10 ATP1A1 MEIS2 DPP6 CEP55 CREBBP ATP7A ACTB SMARCA2 MEF2C NLGN4X MCPH1 PLA2G6 KAT6A IQSEC2 PAK3 PDE4D SCN3A SFXN4 RARB ADK ABCC9 GABRG2

Column: 41598_2020_75999_MOESM2_ESM.xlsx-Overlap_Cheng_et_al-Ensembl_ID; 41598_2020_75999_MOESM2_ESM.xlsx-Overlap_Cheng_et_al-Gene_name
Caption: 712 were downregulated with an adjusted p value < 0.05 (FDR corrected) (Supplementary Table **S1**)  Supplementary Tables
Genes (18): SOX4 FGF11 MET ATP1A3 ARHGDIG CNTN1 MEGF6 HS6ST2 CEMIP2 ECEL1 KCNH3 CDON MEF2C ATP1B1 CNTN6 DDN NOTCH2 ADCY1

Column: 41598_2020_75999_MOESM2_ESM.xlsx-Overlap_Gan_and_Sun_et_al-ENSG; 41598_2020_75999_MOESM2_ESM.xlsx-Overlap_Gan_and_Sun_et_al-human_gene
Caption: 712 were downregulated with an adjusted p value < 0.05 (FDR corrected) (Supplementary Table **S1**)  Supplementary Tables
Genes (38): CIART RGCC GRIN2D UBTF RASA3 MYC DSE SPSB4 RASGEF1B SERPINE2 TAGLN2 LEPR FAM131C CDK18 EFNB2 PHACTR3 LPIN1 PIK3R1 CASP7 KCNMB4 LURAP1L MGAT4C KCNMB2 CEACAM1 SLC18A1 RHOJ KCNH6 BRINP3 FOS CRABP2 FSTL1 PTPRM SETDB2 NFKBIZ PLK2 PPEF1 MFAP3L MYH15
